Source: Rummagene, which extracts columns of genes from supplementary tables. Genes are given as human symbols even where the study used another organism, and not in the table's order.

Genes (9): NLRP3, RIPK1, RIPK3, TICAM1, PGAM5, MLKL, IL6, TLR4, IL18
Column: main.nxml-Table_3-Name

Paper: PMC11577205
